Paper: PMC9008426
Gene lists read by software from the paper's tables and supplementary files (Rummagene). Names were converted to human gene symbols, whatever the organism studied; row order is not kept.

Column: ADVS-9-2104373-s008.xlsx-Proteins-SampleName
Caption: Supporting Information  Click here for additional data file
Genes (38): ADA AXIN1 CCL11 CCL13 CCL19 CCL2 CCL25 CCL3 CCL8 CD244 CD274 CD5 CD6 CD8A CDCP1 CST5 CX3CL1 CXCL1 CXCL11 CXCL6 CXCL9 DNER IFNG IL10 IL12B IL17C IL18 IL7 KITLG LIFR S100A12 SIRT2 SLAMF1 SULT1A1 TNF TNFSF10 TNFSF12 VEGFA

Column: ADVS-9-2104373-s008.xlsx-P_10-Unnamed_0
Caption: Supporting Information  Click here for additional data file
Genes (7): CD244 CDCP1 CXCL6 CXCL9 LIFR SIRT2 SULT1A1

Column: ADVS-9-2104373-s006.xlsx-NPX_Values-SampleName; ADVS-9-2104373-s011.xlsx-Sheet1-Protein; ADVS-9-2104373-s003.xlsx-Gut-Unnamed_0; ADVS-9-2104373-s003.xlsx-Oral-Unnamed_0; ADVS-9-2104373-s014.xlsx-Sheet1-Unnamed_0
Caption: Supporting Information  Click here for additional data file
Genes (62): ADA AXIN1 CCL11 CCL13 CCL19 CCL2 CCL20 CCL23 CCL25 CCL28 CCL3 CCL4 CCL8 CD244 CD274 CD40 CD5 CD6 CD8A CDCP1 CSF1 CST5 CX3CL1 CXCL1 CXCL10 CXCL11 CXCL5 CXCL6 CXCL8 CXCL9 DNER FGF19 HGF IFNG IL10 IL10RB IL12B IL17A IL17C IL18 IL6 IL7 KITLG LIFR LTA MMP10 NTF3 OSM S100A12 SIRT2 SLAMF1 STAMBP SULT1A1 TGFA TNF TNFRSF11B TNFRSF9 TNFSF10 TNFSF11 TNFSF12 TNFSF14 VEGFA

Column: ADVS-9-2104373-s006.xlsx-Level_of_Detection-Assay
Caption: Supporting Information  Click here for additional data file
Genes (77): ADA ARTN AXIN1 CCL11 CCL13 CCL19 CCL2 CCL20 CCL23 CCL25 CCL28 CCL3 CCL4 CCL7 CCL8 CD244 CD274 CD40 CD5 CD6 CD8A CDCP1 CSF1 CST5 CX3CL1 CXCL1 CXCL10 CXCL11 CXCL5 CXCL6 CXCL8 CXCL9 DNER FGF19 GDNF HGF IFNG IL10 IL10RA IL10RB IL12B IL13 IL17A IL17C IL18 IL2 IL20RA IL2RB IL33 IL4 IL5 IL6 IL7 KITLG LIF LIFR LTA MMP10 NGF NRTN NTF3 OSM S100A12 SIRT2 SLAMF1 STAMBP SULT1A1 TGFA TNF TNFRSF11B TNFRSF9 TNFSF10 TNFSF11 TNFSF12 TNFSF14 TSLP VEGFA
